Gene lists read by software from the paper's tables and supplementary files (Rummagene). Names were converted to human gene symbols, whatever the organism studied; row order is not kept.

Genes (17): NKX3-1, JAZF1, HNF1B, ITGA6, CTBP2, EHBP1, LMTK2, NUDT11, MSMB, TNRC6B, PPP1R14A, KLK3, PDLIM5, BIK, SLC22A3, EEFSEC, THADA
Column: gm166.nxml--Gene_a
Caption: in three independent case-control populations [9], and separately through admixture mapping in African Americans [**1**]  Established prostate cancer susceptibility allelesTHADAEHBP1ITGA6EEFSECPDLIM5FLJ20032SLC22A3JAZF1LMTK2NKX3-1MSMBCTBP2HNF1BPPP1R14AKLK3TNRC6BBIKNUDT11

Paper: PMC2923737
